Paper: PMC5736872 (part 3 of 5)
Gene lists read by software from the paper's tables and supplementary files (Rummagene). Names were converted to human gene symbols, whatever the organism studied; row order is not kept.

Column: Table6.XLS-DownGene2Path-QueryID
Caption: with the Han ++ group revealed that the genes were associated with metabolism (Table **S6**)  Click here for additional data file
Genes (156): AASS, ABCB4, ACSBG1, ACSL3, ACTC1, ACVR2A, ADA, ADRA1A, AGTR2, ALOX12B, AMPH, ANGPT2, AQP7, AR, ARHGEF26, ASIC1, ATF3, ATP6V1B1, B3GALT1, BMP7, BST1, BTC, BTG4, CACNA1G, CACNA1S, CACNA2D3, CAV2, CCL14, CCL27, CDO1, CHAT, CHP2, CHRNA6, CNTN1, COL6A5, CPA3, CR2, CRY1, CRYAB, DBT, DGKG, DGKI, DSC2, DSE, DSG2, EDNRA, ENDOD1, EPHA3, ERBB3, ERBB4, ESR1, F13A1, FBP1, FCER1A, FGF7, FMO2, FRMD6, GAB1, GLI1, GLP1R, GLRB, GNA14, GNB5, GRIA4, GRID1, GRIK2, GRM8, GSTA1, HCFC2, HDC, HMGCR, HPGD, HSPA4, HSPA6, HSPH1, IDI1, IGF1, IHH, IL17RB, ITGA8, JAM2, KCNE3, KCNJ14, KCNMA1, L1CAM, LAMA1, LAMA4, LCAT, LEPR, LIPG, LPL, MAS1, MASP2, MC4R, MPZ, MTMR7, MYB, MYH7B, NAPEPLD, NCKAP1, NDST4, NEGR1, NPNT, NPY1R, NPY5R, NRG4, NTNG1, NTRK3, NUP205, NUP88, P2RX3, PATJ, PDE3A, PERP, PIWIL3, PLA2G4A, PLB1, PLCB4, PLXNB3, POLK, PON3, PPP2R2C, PRKCQ, PYGM, RASGRF2, RELN, RXFP1, RXRG, RYR3, SC5D, SCN7A, SEMA3C, SEMA3D, SFRP5, SH3GL2, SLIT3, SOCS5, SORBS1, SPRY1, SQLE, SRR, TARS3, TH, THBS3, TNXB, TUBA4A, UBA2, UGDH, UGT8, VEGFD, WIF1, WNT10B, WNT11, WNT2B, WNT6, ZACN

Column: Table6.XLS-DownGene2Path-QuerySymbol
Caption: with the Han ++ group revealed that the genes were associated with metabolism (Table **S6**)  Click here for additional data file
Genes (157): AASS, ABCB4, ACSBG1, ACSL3, ACTC1, ACVR2A, ADA, ADRA1A, AGTR2, ALOX12B, AMPH, ANGPT2, AQP7, AR, ARHGEF26, ASIC1, ATF3, ATP6V1B1, B3GALT1, BMP7, BST1, BTC, BTG4, CACNA1G, CACNA1S, CACNA2D3, CAV2, CCL14, CCL27, CDO1, CHAT, CHP2, CHRNA6, CNTN1, COL6A5, CPA3, CR2, CRY1, CRYAB, DBT, DGKG, DGKI, DSC2, DSE, DSG2, EDNRA, ENDOD1, EPHA3, ERBB3, ERBB4, ESR1, F13A1, FBP1, FCER1A, FGF7, FMO2, FRMD6, GAB1, GLI1, GLP1R, GLRB, GNA14, GNB5, GRIA4, GRID1, GRIK2, GRM8, GSTA1, HCFC2, HDC, HMGCR, HPGD, HSPA4, HSPA6, HSPH1, IDI1, IGF1, IHH, IL17RB, ITGA8, JAM2, KCNE3, KCNJ14, KCNMA1, L1CAM, LAMA1, LAMA4, LCAT, LEPR, LIPG, LPL, MAS1, MASP2, MC4R, MPZ, MTMR7, MYB, MYH7B, NAPEPLD, NCKAP1, NDST4, NEGR1, NPNT, NPY1R, NPY5R, NRG4, NTNG1, NTRK3, NUP205, NUP88, P2RX3, PATJ, PDE3A, PERP, PIWIL3, PLA2G4A, PLB1, PLCB4, PLXNB3, POLK, PON3, PPP2R2C, PRKCQ, PYGM, RASGRF2, RELN, RXFP1, RXRG, RYR3, SC5D, SCN7A, SEMA3C, SEMA3D, SFRP5, SH3GL2, SLC4A4, SLIT3, SOCS5, SORBS1, SPRY1, SQLE, SRR, TARS3, TH, THBS3, TNXB, TUBA4A, UBA2, UGDH, UGT8, VEGFD, WIF1, WNT10B, WNT11, WNT2B, WNT6, ZACN

Column: Table6.XLS-UpGene2Path-QueryID
Caption: with the Han ++ group revealed that the genes were associated with metabolism (Table **S6**)  Click here for additional data file
Genes (492): A4GALT, ABCB11, ACOT8, ACP5, ACSL6, ADCY7, ADIPOR2, ADORA3, AGAP2, AGPAT3, AK8, AKR1C3, ALDH3B1, ALPL, AMDHD2, ANGPTL4, AP1S1, AP2S1, AQP9, ARHGDIA, ARHGDIB, ARPC1B, ARPC3, ARRB1, ARSA, ASGR1, ASGR2, ASIP, ASPA, ASS1, ATOX1, ATP5MC2, ATP5ME, ATP5PF, ATP6V0B, ATP6V1F, B3GNT7, BAD, BAK1, BBOX1, BCL2L11, BDH1, BHLHE41, BHMT, BLNK, BLVRB, BMF, BTK, C1QA, C1QB, C1QC, C3AR1, C5AR1, CADM1, CALY, CARD9, CCDC12, CCL17, CCL23, CCL4, CCL5, CCR2, CCR3, CCR5, CCR7, CD14, CD1A, CD2, CD244, CD247, CD37, CD3D, CD6, CD68, CD7, CD74, CD79A, CDA, CDKN1A, CDKN1C, CEBPA, CFD, CFL1, CH25H, CHRNA2, CHST11, CIITA, CLDN15, CLEC4E, CLEC7A, CNDP2, CNGA3, CNR1, COL11A2, COL4A1, COL4A2, COL6A6, CORO1A, COXFA4, CRB2, CREB3L3, CSF1R, CSF2RA, CSF2RB, CSF3R, CSK, CTNNBIP1, CTRB1, CTSA, CTSB, CTSC, CTSH, CTSS, CTSW, CXCL11, CXCL13, CXCL8, CXCL9, CXCR3, CXCR4, CYBB, CYP11A1, DAPP1, DHRS9, DIO3, DNAH3, DNAJC6, DNAL4, DNASE2, DOCK2, DPM2, DPM3, DTX4, DUSP2, DUSP4, EGLN3, EGR1, EHD4, EIF4EBP1, ELF5, ELOVL5, ENTPD1, EPN1, EPOR, F2RL2, F5, FABP4, FABP5, FABP7, FADD, FAU, FCER1G, FCER2, FCGR1A, FCGR2B, FCGR3A, FECH, FERMT3, FES, FGD3, FGF22, FGR, FKBP5, FLT3, FOLR2, FOXO4, FOXO6, FSCN1, FTH1, FTL, FTMT, FURIN, FYB1, FZD5, GABRB1, GALNT6, GCG, GGT5, GLA, GM2A, GNA15, GNGT1, GPC1, GPR35, GPX1, GRIN2D, GSTO2, GTSE1, HAAO, HCK, HCLS1, HCST, HK2, HK3, HMOX1, HMOX2, HOXD10, IBSP, ICAM3, ICOSLG, IDUA, IFI30, IL10, IL10RA, IL13RA2, IL17RA, IL1R2, IL2RG, IL6R, IRF5, IRF8, ITGA11, ITGA2, ITGAL, ITGAM, ITGAX, ITGB2, ITGB7, KCNQ1, KLRC2, KMO, KNG1, KYNU, LAMC3, LAMP3, LAPTM4A, LAPTM5, LAT2, LCP2, LGMN, LHCGR, LILRA6, LIPA, LPAR5, LPCAT1, LSM3, LSM7, LSP1, LY96, LYL1, LYN, LYPLA2, LYZ, MAP2K7, MAP3K11, MAP4K1, MAT1A, MGST1, MMP14, MMP9, MPST, MPV17L2, MRC1, MRPS11, MRPS17, MRPS18A, MSR1, MT-ATP8, MT-CO2, MT-CO3, MT-CYB, MT-ND3, MT-ND4L, MT1A, MT2A, MTHFD1L, NAIP, NAPSA, NCF1, NCF2, NCF4, NCKAP1L, NDUFA13, NDUFA2, NDUFA3, NDUFA6, NDUFA7, NDUFB1, NDUFB11, NDUFB2, NDUFB3, NDUFB4, NDUFB7, NDUFS8, NEFH, NEFM, NLRC4, NLRP1, NLRP3, NPL, NTRK1, NTSR2, NUDT16, NUDT2, NUP210, NUPR1, OAS2, ORAI1, ORAI2, OXSM, OXT, P2RX4, P2RY13, P2RY6, PAOX, PARS2, PARVB, PAX8, PCYT1B, PDGFB, PDXK, PEX11G, PEX14, PFKFB3, PIAS4, PIK3AP1, PIK3CD, PIK3R5, PILRA, PIN1, PIPOX, PKIA, PLA2G12B, PLA2G15, PLA2G1B, PLA2R1, PLAUR, PLCB2, PLD3, PLD4, PLTP, PLXNC1, PML, PMVK, PNPLA2, POLD4, POLR2F, POLR2I, PREX1, PRF1, PRKX, PSAP, PSENEN, PSMB10, PTGES, PTGFR, PTPN6, PTPN7, PTPRN, PYCARD, RAB11B, RAB13, RAB8A, RAC2, RASAL3, RASD1, RASGRP1, RASGRP4, RELT, RHOG, RILP, RPL18, RPL27, RPL28, RPL29, RPL31, RPL35, RPL36, RPL36A, RPL37, RPL37A, RPL38, RPL39, RPLP1, RPLP2, RPS14, RPS15A, RPS19, RPS20, RPS21, RPS25, RPS26, RPS27, RPS27L, RPS28, RPS29, RPS6KA1, RPS9, RUNX2, SAT1, SCIN, SDS, SDSL, SEC61G, SELL, SELPLG, SEMA4A, SEMA4C, SEMA7A, SERPINA1, SERPINA5, SERPINF2, SF3A2, SF3B5, SGPL1, SGSH, SH2D1B, SIPA1, SLC11A1, SLC1A7, SLC25A10, SLC27A6, SLC2A5, SLC32A1, SLC7A7, SLC9A1, SNRPD2, SNRPE, SOX4, SPHK1, SPHK2, SPI1, SPINT1, SPN, SPP1, SPRY4, SPTLC3, SSR4, SST, ST14, ST6GAL1, ST6GAL2, ST6GALNAC4, STAR, STING1, STX11, SULT1E1, SYK, TAF15, TAF8, TBX21, TBXAS1, TCIRG1, TCN1, TF, TFAP4, TFPI, TIGIT, TIMP1, TK1, TLR7, TLR8, TMSB4X, TNFRSF11A, TNFRSF1A, TNFRSF1B, TNFRSF6B, TNFSF8, TP53INP1, TPP1, TREM2, TREX1, TRPM2, TRPM6, TRPV2, TSPO, TYROBP, UBE2C, UBE2L6, UBE2N, ULBP3, UPP1, UQCRH, URM1, UXS1, VAMP8, VAV1, VIPR1, VNN1, VNN2, VPS37B, VPS37C, VPS37D, WAS, XCL1, XCR1, XDH, XPNPEP2, YKT6, ZAP70, ZBP1, ZFP36

Column: Table6.XLS-UpGene2Path-QuerySymbol
Caption: with the Han ++ group revealed that the genes were associated with metabolism (Table **S6**)  Click here for additional data file
Genes (494): A4GALT, ABCB11, ACOT8, ACP5, ACSL6, ADCY7, ADIPOR2, ADORA3, AGAP2, AGPAT3, AK8, AKR1C3, ALDH3B1, ALPL, AMDHD2, ANGPTL4, AP1S1, AP2S1, AQP9, ARHGDIA, ARHGDIB, ARPC1B, ARPC3, ARRB1, ARSA, ASGR1, ASGR2, ASIP, ASPA, ASS1, ATOX1, ATP5MC2, ATP5ME, ATP5PF, ATP6V0B, ATP6V1B2, ATP6V1F, B3GNT7, BAD, BAK1, BAX, BBOX1, BCL2L11, BDH1, BHLHE41, BHMT, BLNK, BLVRB, BMF, BTK, C1QA, C1QB, C1QC, C3AR1, C5AR1, CADM1, CALY, CARD9, CCDC12, CCL17, CCL23, CCL4, CCL5, CCR2, CCR3, CCR5, CCR7, CD14, CD1A, CD2, CD244, CD247, CD37, CD3D, CD6, CD68, CD7, CD74, CD79A, CDA, CDKN1A, CDKN1C, CEBPA, CFD, CFL1, CH25H, CHRNA2, CHST11, CIITA, CLDN15, CLEC4E, CLEC7A, CNDP2, CNGA3, CNR1, COL11A2, COL4A1, COL4A2, COL6A6, CORO1A, COXFA4, CRB2, CREB3L3, CSF1R, CSF2RA, CSF2RB, CSF3R, CSK, CTNNBIP1, CTRB1, CTSA, CTSB, CTSC, CTSH, CTSS, CTSW, CXCL11, CXCL13, CXCL8, CXCL9, CXCR3, CXCR4, CYBB, CYP11A1, DAPP1, DHRS9, DIO3, DNAH3, DNAJC6, DNAL4, DNASE2, DOCK2, DPM2, DPM3, DTX4, DUSP2, DUSP4, EGLN3, EGR1, EHD4, EIF4EBP1, ELF5, ELOVL5, ENTPD1, EPN1, EPOR, F2RL2, F5, FABP4, FABP5, FABP7, FADD, FAU, FCER1G, FCER2, FCGR1A, FCGR2B, FCGR3A, FECH, FERMT3, FES, FGD3, FGF22, FGR, FKBP5, FLT3, FOLR2, FOXO4, FOXO6, FSCN1, FTH1, FTL, FTMT, FURIN, FYB1, FZD5, GABRB1, GALNT6, GCG, GGT5, GLA, GM2A, GNA15, GNGT1, GPC1, GPR35, GPX1, GRIN2D, GSTO2, GTSE1, HAAO, HCK, HCLS1, HCST, HK2, HK3, HMOX1, HMOX2, HOXD10, IBSP, ICAM3, ICOSLG, IDUA, IFI30, IL10, IL10RA, IL13RA2, IL17RA, IL1R2, IL2RG, IL6R, IRF5, IRF8, ITGA11, ITGA2, ITGAL, ITGAM, ITGAX, ITGB2, ITGB7, KCNQ1, KLRC2, KMO, KNG1, KYNU, LAMC3, LAMP3, LAPTM4A, LAPTM5, LAT2, LCP2, LGMN, LHCGR, LILRA6, LIPA, LPAR5, LPCAT1, LSM3, LSM7, LSP1, LY96, LYL1, LYN, LYPLA2, LYZ, MAP2K7, MAP3K11, MAP4K1, MAT1A, MGST1, MMP14, MMP9, MPST, MPV17L2, MRC1, MRPS11, MRPS17, MRPS18A, MSR1, MT-ATP8, MT-CO2, MT-CO3, MT-CYB, MT-ND3, MT-ND4L, MT1A, MT2A, MTHFD1L, NAIP, NAPSA, NCF1, NCF2, NCF4, NCKAP1L, NDUFA13, NDUFA2, NDUFA3, NDUFA6, NDUFA7, NDUFB1, NDUFB11, NDUFB2, NDUFB3, NDUFB4, NDUFB7, NDUFS8, NEFH, NEFM, NLRC4, NLRP1, NLRP3, NPL, NTRK1, NTSR2, NUDT16, NUDT2, NUP210, NUPR1, OAS2, ORAI1, ORAI2, OXSM, OXT, P2RX4, P2RY13, P2RY6, PAOX, PARS2, PARVB, PAX8, PCYT1B, PDGFB, PDXK, PEX11G, PEX14, PFKFB3, PIAS4, PIK3AP1, PIK3CD, PIK3R5, PILRA, PIN1, PIPOX, PKIA, PLA2G12B, PLA2G15, PLA2G1B, PLA2R1, PLAUR, PLCB2, PLD3, PLD4, PLTP, PLXNC1, PML, PMVK, PNPLA2, POLD4, POLR2F, POLR2I, PREX1, PRF1, PRKX, PSAP, PSENEN, PSMB10, PTGES, PTGFR, PTPN6, PTPN7, PTPRN, PYCARD, RAB11B, RAB13, RAB8A, RAC2, RASAL3, RASD1, RASGRP1, RASGRP4, RELT, RHOG, RILP, RPL18, RPL27, RPL28, RPL29, RPL31, RPL35, RPL36, RPL36A, RPL37, RPL37A, RPL38, RPL39, RPLP1, RPLP2, RPS14, RPS15A, RPS19, RPS20, RPS21, RPS25, RPS26, RPS27, RPS27L, RPS28, RPS29, RPS6KA1, RPS9, RUNX2, SAT1, SCIN, SDS, SDSL, SEC61G, SELL, SELPLG, SEMA4A, SEMA4C, SEMA7A, SERPINA1, SERPINA5, SERPINF2, SF3A2, SF3B5, SGPL1, SGSH, SH2D1B, SIPA1, SLC11A1, SLC1A7, SLC25A10, SLC27A6, SLC2A5, SLC32A1, SLC7A7, SLC9A1, SNRPD2, SNRPE, SOX4, SPHK1, SPHK2, SPI1, SPINT1, SPN, SPP1, SPRY4, SPTLC3, SSR4, SST, ST14, ST6GAL1, ST6GAL2, ST6GALNAC4, STAR, STING1, STX11, SULT1E1, SYK, TAF15, TAF8, TBX21, TBXAS1, TCIRG1, TCN1, TF, TFAP4, TFPI, TIGIT, TIMP1, TK1, TLR7, TLR8, TMSB4X, TNFRSF11A, TNFRSF1A, TNFRSF1B, TNFRSF6B, TNFSF8, TP53INP1, TPP1, TREM2, TREX1, TRPM2, TRPM6, TRPV2, TSPO, TYROBP, UBE2C, UBE2L6, UBE2N, ULBP3, UPP1, UQCRH, URM1, UXS1, VAMP8, VAV1, VIPR1, VNN1, VNN2, VPS37B, VPS37C, VPS37D, WAS, XCL1, XCR1, XDH, XPNPEP2, YKT6, ZAP70, ZBP1, ZFP36

Column: Table2.XLS-Dif_Gene_HanPPvsDorset-GeneID
Caption: (Table S1), and 1,280 genes were differentially expressed in the Han ++ group (Table **S2**)  Click here for additional data file
Genes (1008): A4GALT, ABCA9, ABCG1, ABCG4, ABCG8, ABHD17C, ABRACL, ACCSL, ACOD1, ACOT7, ACSM3, ACTC1, ACTG2, ACTL7B, ADAD1, ADAM28, ADAMDEC1, ADAMTS16, ADAMTS4, ADAMTS6, ADAMTS8, ADAMTS9, ADGB, ADGRB1, ADGRB3, ADGRF1, ADRA2A, ADRB3, AGBL2, AGO2, AGR2, AGR3, AGTR1, AHSG, AK7, AK9, ALDOB, ALKAL2, ALX1, AMHR2, AMMECR1, ANKFN1, ANKRD1, ANKRD65, ANLN, ANO9, AP1M2, APOBEC4, AQP4, AQP5, AQP9, ARAF, ARC, AREG, ARFGEF3, ARHGAP15, ARHGEF16, ARHGEF37, ARL16, ARL5C, ARMC3, ART3, ASB14, ASB9, ASGR2, ASIP, ASTL, ASZ1, ATF7IP2, ATG9B, ATP2B2, ATP2B3, ATP2C2, ATP6V0A4, ATP6V1C2, ATP6V1G2, AVIL, AVPR1A, B3GALT5, B3GNT2, B3GNT4, BAIAP3, BAZ1A, BCAS1, BCL2L14, BDKRB2, BHMT, BHMT2, BLNK, BPIFB1, BRINP2, BRINP3, BST1, BTC, BTN2A1, C1QA, C1QC, C3AR1, C4BPB, C5, C6, C7, CA1, CA5A, CA8, CALB2, CALCB, CAPN11, CAPN6, CAPS, CAPS2, CAPSL, CASQ2, CATSPERG, CBLN2, CCDC13, CCDC136, CCDC146, CCDC154, CCDC33, CCDC39, CCDC40, CCDC60, CCDC78, CCDC81, CCL2, CCL4, CCL5, CCL8, CCNA1, CCND1, CCR5, CCR7, CD101, CD180, CD19, CD1A, CD2, CD200, CD320, CD40, CD74, CD79A, CD83, CDC20B, CDC6, CDCP1, CDH1, CDH10, CDH12, CDH23, CDH6, CDH9, CDHR3, CDHR4, CDHR5, CDK15, CDKL1, CELA1, CELSR1, CELSR2, CEMIP, CEP55, CERKL, CFAP100, CFAP144, CFAP184, CFAP210, CFAP251, CFAP263, CFAP43, CFAP44, CFAP45, CFAP46, CFAP52, CFAP57, CFAP58, CFAP65, CFAP73, CFAP74, CFI, CHGB, CHRDL2, CHRND, CHST15, CIBAR2, CIDEB, CIITA, CIMAP1B, CITED1, CLCA2, CLDN3, CLDN7, CLDN8, CLEC10A, CLEC1B, CLEC4F, CLEC6A, CLGN, CLSTN2, CLSTN3, CLVS2, CLXN, CNMD, CNN1, CNTN4, CNTNAP3, CNTNAP4, COL11A1, COL24A1, COL27A1, COL28A1, COL4A1, CORO2A, CP, CPA4, CPB2, CPNE7, CPXM2, CRABP2, CRACDL, CRB1, CREG2, CRELD2, CSRP3, CST9, CTF1, CTH, CTHRC1, CTLA4, CWH43, CX3CR1, CXCL10, CXCL11, CXCL13, CXCL14, CXCL8, CXCL9, CYGB, CYP11A1, CYP19A1, DAW1, DCC, DCDC1, DCDC2, DCDC2B, DCHS2, DCLK3, DCUN1D2, DEPDC7, DES, DEUP1, DGKI, DKK2, DLEC1, DLK1, DMGDH, DNAAF1, DNAAF11, DNAAF19, DNAAF6, DNAH1, DNAH10, DNAH12, DNAH2, DNAH3, DNAH5, DNAH6, DNAH7, DNAH9, DNAI1, DNAI2, DNAI3, DNAI4, DNAJA4, DNAJB13, DNAJC5B, DNALI1, DPP10, DPY19L2, DRC1, DRC11, DRC12, DRC2, DRC3, DRC5, DRC7, DRC9, DSC2, DSG2, DSP, DTHD1, DUOX1, DUSP26, DUSP5, DYDC2, DYNLT5, ECEL1, ECT2L, EDIL3, EDN2, EFCAB12, EFCAB6, EFHB, EFHC1, EGFL6, EGLN3, EHF, EIF2AK2, EIF2S2, ELAPOR1, ELAPOR2, ELAVL2, ELAVL3, ELFN2, ELN, ENC1, ENKUR, ENO2, ENO4, ENPP3, ENTPD3, EPCAM, EPHB1, EPPIN, EPS8L1, EPSTI1, EQTN, EREG, ERICH2, ESM1, ESPN, ESRP1, ESYT3, EVPL, EXD3, EXO1, F2, F2RL1, F2RL2, FABP5, FADS6, FAM167A, FAM180A, FAM216B, FAM227A, FAM3B, FAM3D, FAM81A, FAM81B, FANK1, FAR2, FAT2, FBXO15, FCER2, FCGR1A, FCGR3A, FDXR, FFAR4, FGF12, FGFR2, FHAD1, FHL5, FHOD3, FLACC1, FLNC, FOSL1, FOXA2, FOXJ1, FOXR1, FOXRED2, FRK, FRMPD2, FRRS1, FRZB, FSTL3, FSTL5, FZD7, GABRA2, GADD45B, GALNT13, GALNT17, GALNT6, GAS2L2, GATA5, GBP5, GCNT7, GDF1, GFPT2, GJB7, GLB1L3, GLDN, GMNC, GNA14, GNG4, GNGT1, GPLD1, GPNMB, GPR160, GPR65, GPRC5A, GPRIN3, GPT2, GPX2, GRAMD1B, GRAMD2A, GRHL1, GRIA1, GRIA4, GRIP1, GRIP2, GYS2, HAP1, HBEGF, HCAR3, HCK, HCN1, HERC6, HEY2, HHATL, HIF1A, HIGD1A, HK2, HKDC1, HMCN2, HNF1B, HOGA1, HOMER1, HOXA2, HOXA4, HOXA5, HOXB5, HOXB8, HOXB9, HOXD9, HP, HPN, HSD11B2, HSD17B11, HSD3B1, HSF4, HTR1B, HYDIN, IBSP, IDO1, IFI44, IFI44L, IFI6, IFIT1, IGF2BP3, IGFBP1, IGFN1, IGSF5, IL10, IL13RA2, IL1RN, IL33R, IL6, INHA, INHBA, INKA2, INSRR, IQGAP3, IQUB, IRF7, ISL1, ITGA10, ITGA2, ITGA5, ITGB8, ITLN2, ITPK1, ITPRID1, IVNS1ABP, JCHAIN, JPH1, JPH4, JUNB, KATNAL2, KCNAB1, KCNB1, KCNE3, KCNE4, KCNG1, KCNH3, KCNIP3, KCNIP4, KCNJ8, KCNK12, KCNRG, KIF11, KIF12, KIF17, KIF19, KIF21B, KIF5C, KIF6, KLF5, KLHL14, KLHL33, KLHL38, KLK7, KNG1, KNTC1, KPNA2, KPNA7, KREMEN1, KRT14, KRT16, KRT18, KRT222, KRT24, KRT27, KRT5, KRT8, KRT80, KYNU, LARGE2, LAT2, LCA5L, LDB3, LDHA, LDLRAD1, LGR5, LHB, LHCGR, LHX8, LINGO1, LIPC, LIX1, LMNTD1, LOXL4, LPP, LRCOL1, LRGUK, LRP1B, LRP2, LRP4, LRP8, LRRC10B, LRRC23, LRRC34, LRRC36, LRRC43, LRRC46, LRRC4B, LRRC56, LRRC7, LRRC71, LRRC72, LRRIQ1, LXN, LY75, LY9, LYN, LYNX1, LYZ, MAK, MAMDC2, MAOB, MAP3K19, MAP7, MAP7D2, MAPK15, MATN3, MCIDAS, MCOLN2, MEF2B, MEI1, MELK, MELTF, MEOX2, MEPE, METRNL, MFSD6L, MGARP, MILR1, MKI67, MKX, MME, MMP1, MMP27, MMP7, MNMIP1, MORN2, MORN3, MORN5, MOXD1, MPV17L2, MRO, MSLN, MSMB, MT1A, MT2A, MTCL1, MTFP1, MTHFD1L, MUC1, MUC12, MUC20, MUC3A, MUC4, MX1, MXRA8, MYB, MYBPC1, MYH14, MYL10, MYO5C, MYO7A, MYOM1, MYOM3, MYPN, MZB1, NACC2, NAIP, NBEAL1, NCF1, NCF4, NCS1, NDST4, NEK11, NEK5, NETO1, NETO2, NIP7, NKAIN1, NLGN1, NME5, NME9, NOD2, NOL4, NOS1AP, NOTUM, NPL, NPTX2, NPVF, NR0B2, NR4A3, NR5A2, NSUN7, NT5C, NT5E, NTRK1, NTRK3, NTS, NUGGC, NWD1, NXPE2, OAS1, OAS2, ODAD3, ODAD4, ODAM, ODC1, OLFM2, OOEP, OSM, OTOA, OVGP1, OXT, P2RX2, P2RY13, PACRG, PADI6, PAMR1, PAPPA, PARP14, PARP8, PAX8, PBX4, PCBD1, PCBP3, PCDH20, PCDHGA7, PCNX2, PCP4, PDE3B, PDE4C, PDE6C, PDXK, PDZD4, PDZK1, PDZK1IP1, PEBP4, PERP, PGAP1, PGBD5, PHACTR3, PI15, PIF1, PIK3AP1, PIK3C2G, PIR, PKHD1, PKIA, PKIB, PLA2G10, PLA2G1B, PLA2G4F, PLA2R1, PLCH1, PLD5, PLEK2, PLEKHA7, PLEKHB1, PLEKHD1, PLEKHG7, PLEKHS1, PLIN2, PLIN4, PLS1, PLXNA4, PMEL, PNCK, PNLDC1, PNMT, PNOC, POF1B, PON3, POP1, POPDC1, POPDC2, POSTN, PPA1, PPARGC1A, PPARGC1B, PPIL6, PPP1R3B, PPP1R42, PPP2R2B, PRG4, PRKAA2, PRKX, PRPH, PRR15L, PRRG4, PRSS56, PRUNE2, PSMB9, PSPH, PTCHD1, PTGER4, PTGFR, PTGIS, PTGS1, PTGS2, PTPN3, PTPN5, PTPRE, PTPRH, PTPRN, PTPRZ1, PTX3, QPCT, RAD51AP1, RARRES1, RASAL1, RASEF, RASSF6, RBBP8, RBM47, RBPJL, REEP1, REG4, RELL2, REPS2, RGS1, RGS18, RGS7BP, RGSL1, RHBDL2, RHCG, RHO, RIBC1, RIBC2, RIGI, RIIAD1, RIPK4, RIPOR3, RNASE12, RND2, RNF128, RNF183, ROPN1L, RP1, RPGR, RPL39, RPS3A, RRM2, RSAD2, RSPH1, RSPH4A, RSPH6A, RTN4RL2, RXFP2, RXFP4, RYR1, RYR2, RYR3, S100A1, S100A11, S100A2, SAA1, SALL3, SAMD15, SAPCD1, SAXO1, SAXO2, SAXO4, SBSN, SCARB1, SCG2, SCGN, SDF2L1, SDK1, SDR16C5, SDS, SEC16B, SEL1L3, SELL, SELP, SEMA3A, SEMA4A, SEMA7A, SERPINA1, SERPINA5, SERPINB2, SERPINE1, SERPINI2, SGSM1, SH2D5, SHANK2, SHCBP1, SHCBP1L, SIGLEC1, SKA3, SLAMF7, SLAMF8, SLC16A11, SLC16A12, SLC16A7, SLC22A3, SLC25A5, SLC26A2, SLC26A3, SLC27A6, SLC28A3, SLC2A1, SLC34A2, SLC39A8, SLC44A4, SLC47A1, SLC47A2, SLC5A1, SLC60A1, SLC6A15, SLC9B2, SLCO4A1, SLITRK3, SLPI, SMOC2, SMPDL3B, SNTN, SNX10, SOCS3, SORCS3, SOSTDC1, SOWAHA, SOX11, SPAG17, SPAG6, SPAG8, SPATA17, SPATA18, SPATS1, SPDEF, SPEF2, SPG21, SPP1, SPTSSB, SSTR2, ST6GAL2, STAR, STAT4, STC1, STEAP1, STEAP4, STK33, STMN4, STX11, SUSD1, SV2B, SV2C, SYN1, SYNC, SYT13, TAC3, TACR1, TAP1, TAT, TBATA, TC2N, TDRKH, TEAD4, TEX26, TF, TFCP2L1, TFF2, TFF3, TFPI, TFR2, TGFA, TGFBI, TGM3, THBS4, TIAM2, TIGD6, TIGIT, TIMP1, TKTL1, TLR10, TLR5, TLR7, TM4SF4, TMC5, TMEM106C, TMEM125, TMEM132A, TMEM144, TMEM154, TMEM156, TMEM163, TMEM171, TMEM177, TMEM18, TMEM200A, TMEM212, TMEM37, TMEM52, TMEM52B, TNC, TNFAIP6, TNFRSF12A, TNFRSF13C, TNFRSF6B, TNFSF10, TNFSF13B, TNNT1, TNS4, TOGARAM2, TOX, TP73, TPD52L1, TRIM6, TRPM8, TSKS, TSNAXIP1, TSPAN1, TSPAN12, TSPAN15, TSPAN19, TTC16, TTC21A, TTC23L, TTC29, TTC34, TTLL6, TTLL9, TUBB3, TUBB4B, UBE2C, UBE2U, UBXN10, UCP2, UGT1A9, UNC79, UPK3BL1, UPP1, VEGFA, VEPH1, VILL, VNN2, VSIG8, VWA2, VWA3A, VWA3B, VWA5B1, VWA7, VWCE, WDFY4, WDR49, WDR93, WFDC2, WFS1, WIF1, WNT10B, WNT16, XK, XPR1, ZBBX, ZFP37, ZMYND10, ZMYND12, ZNF175, ZNF865, ZP3, ZSWIM2

Column: Table2.XLS-Dif_Gene_HanPPvsDorset-Unnamed_18
Caption: (Table S1), and 1,280 genes were differentially expressed in the Han ++ group (Table **S2**)  Click here for additional data file
Genes (1007): A4GALT, ABCA9, ABCG1, ABCG4, ABCG8, ABHD17C, ABRACL, ACCSL, ACOD1, ACOT7, ACSM3, ACTC1, ACTG2, ACTL7B, ADAD1, ADAM28, ADAMDEC1, ADAMTS16, ADAMTS4, ADAMTS6, ADAMTS8, ADAMTS9, ADGB, ADGRB1, ADGRB3, ADGRF1, ADRA2A, ADRB3, AGBL2, AGO2, AGR2, AGR3, AGTR1, AHSG, AK7, AK9, ALDOB, ALKAL2, ALX1, AMHR2, AMMECR1, ANKFN1, ANKRD1, ANKRD65, ANLN, ANO9, AP1M2, APOBEC4, AQP4, AQP5, AQP9, ARAF, ARC, AREG, ARFGEF3, ARHGAP15, ARHGEF16, ARHGEF37, ARL16, ARL5C, ARMC3, ART3, ASB14, ASB9, ASGR2, ASIP, ASTL, ASZ1, ATF7IP2, ATG9B, ATP2B2, ATP2B3, ATP2C2, ATP6V0A4, ATP6V1C2, ATP6V1G2, AVIL, AVPR1A, B3GALT5, B3GNT2, B3GNT4, BAIAP3, BAZ1A, BCAS1, BCL2L14, BDKRB2, BHMT, BHMT2, BLNK, BPIFB1, BRINP2, BRINP3, BST1, BTC, BTN2A1, C1QA, C1QC, C3AR1, C4BPB, C5, C6, C7, CA1, CA5A, CA8, CALB2, CALCB, CAPN11, CAPN6, CAPS, CAPS2, CAPSL, CASQ2, CATSPERG, CBLN2, CCDC13, CCDC136, CCDC146, CCDC154, CCDC33, CCDC39, CCDC40, CCDC60, CCDC78, CCDC81, CCL2, CCL4, CCL5, CCL8, CCNA1, CCND1, CCR5, CCR7, CD101, CD180, CD19, CD1A, CD2, CD200, CD320, CD40, CD74, CD79A, CD83, CDC20B, CDC6, CDCP1, CDH1, CDH10, CDH12, CDH23, CDH6, CDH9, CDHR3, CDHR4, CDHR5, CDK15, CDKL1, CELA1, CELSR1, CELSR2, CEMIP, CEP55, CERKL, CFAP100, CFAP144, CFAP184, CFAP210, CFAP251, CFAP263, CFAP43, CFAP44, CFAP45, CFAP46, CFAP52, CFAP57, CFAP58, CFAP65, CFAP73, CFAP74, CFI, CHGB, CHRDL2, CHRND, CHST15, CIBAR2, CIDEB, CIITA, CIMAP1B, CITED1, CLCA2, CLDN3, CLDN7, CLDN8, CLEC10A, CLEC1B, CLEC4F, CLEC6A, CLGN, CLSTN2, CLSTN3, CLVS2, CLXN, CNMD, CNN1, CNTN4, CNTNAP3, CNTNAP4, COL11A1, COL24A1, COL27A1, COL28A1, COL4A1, CORO2A, CP, CPA4, CPB2, CPNE7, CPXM2, CRABP2, CRACDL, CRB1, CREG2, CRELD2, CSRP3, CST9, CTF1, CTH, CTHRC1, CTLA4, CWH43, CX3CR1, CXCL10, CXCL11, CXCL13, CXCL14, CXCL8, CXCL9, CYGB, CYP11A1, CYP19A1, DAW1, DCC, DCDC1, DCDC2, DCDC2B, DCHS2, DCLK3, DCUN1D2, DEPDC7, DES, DEUP1, DGKI, DKK2, DLEC1, DLK1, DMGDH, DNAAF1, DNAAF11, DNAAF19, DNAAF6, DNAH1, DNAH10, DNAH12, DNAH2, DNAH3, DNAH5, DNAH6, DNAH7, DNAH9, DNAI1, DNAI2, DNAI3, DNAI4, DNAJA4, DNAJB13, DNAJC5B, DNALI1, DPP10, DPY19L2, DRC1, DRC11, DRC12, DRC2, DRC3, DRC5, DRC7, DRC9, DSC2, DSG2, DSP, DTHD1, DUOX1, DUSP26, DUSP5, DYDC2, DYNLT5, ECEL1, ECT2L, EDIL3, EDN2, EFCAB12, EFCAB6, EFHB, EFHC1, EGFL6, EGLN3, EHF, EIF2AK2, EIF2S2, ELAPOR1, ELAPOR2, ELAVL2, ELAVL3, ELFN2, ELN, ENC1, ENKUR, ENO2, ENO4, ENPP3, ENTPD3, EPCAM, EPHB1, EPPIN, EPS8L1, EPSTI1, EQTN, EREG, ERICH2, ESM1, ESPN, ESRP1, ESYT3, EVPL, EXD3, EXO1, F2, F2RL1, F2RL2, FABP5, FADS6, FAM167A, FAM180A, FAM216B, FAM227A, FAM3B, FAM3D, FAM81A, FAM81B, FANK1, FAR2, FAT2, FBXO15, FCER2, FCGR1A, FCGR3A, FDXR, FFAR4, FGF12, FGFR2, FHAD1, FHL5, FHOD3, FLACC1, FLNC, FOSL1, FOXA2, FOXJ1, FOXR1, FOXRED2, FRK, FRMPD2, FRRS1, FRZB, FSTL3, FSTL5, FZD7, GABRA2, GADD45B, GALNT13, GALNT17, GALNT6, GAS2L2, GATA5, GBP5, GCNT7, GDF1, GFPT2, GJB7, GLB1L3, GLDN, GMNC, GNA14, GNG4, GNGT1, GPLD1, GPNMB, GPR160, GPR65, GPRC5A, GPRIN3, GPT2, GPX2, GRAMD1B, GRAMD2A, GRHL1, GRIA1, GRIA4, GRIP1, GRIP2, GYS2, HAP1, HBEGF, HCAR3, HCK, HCN1, HERC6, HEY2, HHATL, HIF1A, HIGD1A, HK2, HKDC1, HMCN2, HNF1B, HOGA1, HOMER1, HOXA2, HOXA4, HOXA5, HOXB5, HOXB8, HOXB9, HOXD9, HP, HPN, HSD11B2, HSD17B11, HSD3B1, HSF4, HTR1B, HYDIN, IBSP, IDO1, IFI44, IFI44L, IFI6, IFIT1, IGF2BP3, IGFBP1, IGFN1, IGSF5, IL10, IL13RA2, IL1RN, IL33R, IL6, INHA, INHBA, INKA2, INSRR, IQGAP3, IQUB, IRF7, ISL1, ITGA10, ITGA2, ITGA5, ITGB8, ITLN2, ITPK1, ITPRID1, IVNS1ABP, JCHAIN, JPH1, JPH4, JUNB, KATNAL2, KCNAB1, KCNB1, KCNE3, KCNE4, KCNG1, KCNH3, KCNIP3, KCNIP4, KCNJ8, KCNK12, KCNRG, KIF11, KIF12, KIF17, KIF19, KIF21B, KIF5C, KIF6, KLF5, KLHL14, KLHL33, KLHL38, KLK7, KNG1, KNTC1, KPNA2, KPNA7, KREMEN1, KRT14, KRT16, KRT18, KRT222, KRT24, KRT27, KRT5, KRT8, KRT80, KYNU, LARGE2, LAT2, LCA5L, LDB3, LDHA, LDLRAD1, LGR5, LHB, LHCGR, LHX8, LINGO1, LIPC, LIX1, LMNTD1, LOXL4, LPP, LRCOL1, LRGUK, LRP1B, LRP2, LRP4, LRP8, LRRC10B, LRRC23, LRRC34, LRRC36, LRRC43, LRRC46, LRRC4B, LRRC56, LRRC7, LRRC71, LRRC72, LRRIQ1, LXN, LY75, LY9, LYN, LYNX1, LYZ, MAK, MAMDC2, MAOB, MAP3K19, MAP7, MAP7D2, MAPK15, MATN3, MCIDAS, MCOLN2, MEF2B, MEI1, MELK, MELTF, MEOX2, MEPE, METRNL, MFSD6L, MGARP, MILR1, MKI67, MKX, MME, MMP1, MMP27, MMP7, MNMIP1, MORN2, MORN3, MORN5, MOXD1, MPV17L2, MRO, MSLN, MSMB, MT1A, MT2A, MTCL1, MTFP1, MTHFD1L, MUC1, MUC12, MUC20, MUC3A, MUC4, MX1, MXRA8, MYB, MYBPC1, MYH14, MYL10, MYO5C, MYO7A, MYOM1, MYOM3, MYPN, MZB1, NACC2, NAIP, NBEAL1, NCF1, NCF4, NCS1, NDST4, NEK11, NEK5, NETO1, NETO2, NIP7, NKAIN1, NLGN1, NME5, NME9, NOD2, NOL4, NOS1AP, NOTUM, NPL, NPTX2, NPVF, NR0B2, NR4A3, NR5A2, NSUN7, NT5C, NT5E, NTRK1, NTRK3, NTS, NUGGC, NWD1, NXPE2, OAS1, OAS2, ODAD3, ODAD4, ODAM, ODC1, OLFM2, OOEP, OSM, OTOA, OVGP1, OXT, P2RX2, P2RY13, PACRG, PADI6, PAMR1, PAPPA, PARP14, PARP8, PAX8, PBX4, PCBD1, PCBP3, PCDH20, PCDHGA7, PCNX2, PCP4, PDE3B, PDE4C, PDE6C, PDXK, PDZD4, PDZK1, PDZK1IP1, PEBP4, PERP, PGAP1, PGBD5, PHACTR3, PI15, PIF1, PIK3AP1, PIK3C2G, PIR, PKHD1, PKIA, PKIB, PLA2G10, PLA2G1B, PLA2G4F, PLA2R1, PLCH1, PLD5, PLEK2, PLEKHA7, PLEKHB1, PLEKHD1, PLEKHG7, PLEKHS1, PLIN2, PLIN4, PLS1, PLXNA4, PMEL, PNCK, PNLDC1, PNMT, PNOC, POF1B, PON3, POP1, POPDC1, POPDC2, POSTN, PPA1, PPARGC1A, PPARGC1B, PPIL6, PPP1R3B, PPP1R42, PPP2R2B, PRG4, PRKAA2, PRKX, PRPH, PRR15L, PRRG4, PRSS56, PRUNE2, PSMB9, PSPH, PTCHD1, PTGER4, PTGFR, PTGIS, PTGS1, PTGS2, PTPN3, PTPN5, PTPRE, PTPRH, PTPRN, PTPRZ1, PTX3, QPCT, RAD51AP1, RARRES1, RASAL1, RASEF, RASSF6, RBBP8, RBM47, RBPJL, REEP1, REG4, RELL2, REPS2, RGS1, RGS18, RGS7BP, RGSL1, RHBDL2, RHCG, RHO, RIBC1, RIBC2, RIGI, RIIAD1, RIPK4, RIPOR3, RNASE12, RND2, RNF128, RNF183, ROPN1L, RP1, RPGR, RPL39, RPS3A, RRM2, RSAD2, RSPH1, RSPH4A, RSPH6A, RTN4RL2, RXFP2, RXFP4, RYR1, RYR2, RYR3, S100A1, S100A11, S100A2, SAA1, SALL3, SAMD15, SAPCD1, SAXO1, SAXO2, SAXO4, SBSN, SCARB1, SCG2, SCGN, SDF2L1, SDK1, SDR16C5, SDS, SEC16B, SEL1L3, SELL, SELP, SEMA3A, SEMA4A, SEMA7A, SERPINA1, SERPINA5, SERPINB2, SERPINE1, SERPINI2, SGSM1, SH2D5, SHANK2, SHCBP1, SHCBP1L, SIGLEC1, SKA3, SLAMF7, SLAMF8, SLC16A11, SLC16A12, SLC16A7, SLC22A3, SLC25A5, SLC26A2, SLC26A3, SLC27A6, SLC28A3, SLC2A1, SLC34A2, SLC39A8, SLC44A4, SLC47A1, SLC47A2, SLC5A1, SLC60A1, SLC6A15, SLC9B2, SLCO4A1, SLITRK3, SLPI, SMOC2, SMPDL3B, SNTN, SNX10, SOCS3, SORCS3, SOSTDC1, SOWAHA, SOX11, SPAG17, SPAG6, SPAG8, SPATA17, SPATA18, SPATS1, SPDEF, SPEF2, SPG21, SPP1, SPTSSB, SSTR2, ST6GAL2, STAR, STAT4, STC1, STEAP1, STEAP4, STK33, STMN4, STX11, SUSD1, SV2B, SV2C, SYN1, SYNC, SYT13, TAC3, TACR1, TAP1, TAT, TBATA, TC2N, TDRKH, TEAD4, TEX26, TF, TFCP2L1, TFF2, TFF3, TFPI, TFR2, TGFBI, TGM3, THBS4, TIAM2, TIGD6, TIGIT, TIMP1, TKTL1, TLR10, TLR5, TLR7, TM4SF4, TMC5, TMEM106C, TMEM125, TMEM132A, TMEM144, TMEM154, TMEM156, TMEM163, TMEM171, TMEM177, TMEM18, TMEM200A, TMEM212, TMEM37, TMEM52, TMEM52B, TNC, TNFAIP6, TNFRSF12A, TNFRSF13C, TNFRSF6B, TNFSF10, TNFSF13B, TNNT1, TNS4, TOGARAM2, TOX, TP73, TPD52L1, TRIM6, TRPM8, TSKS, TSNAXIP1, TSPAN1, TSPAN12, TSPAN15, TSPAN19, TTC16, TTC21A, TTC23L, TTC29, TTC34, TTLL6, TTLL9, TUBB3, TUBB4B, UBE2C, UBE2U, UBXN10, UCP2, UGT1A9, UNC79, UPK3BL1, UPP1, VEGFA, VEPH1, VILL, VNN2, VSIG8, VWA2, VWA3A, VWA3B, VWA5B1, VWA7, VWCE, WDFY4, WDR49, WDR93, WFDC2, WFS1, WIF1, WNT10B, WNT16, XK, XPR1, ZBBX, ZFP37, ZMYND10, ZMYND12, ZNF175, ZNF865, ZP3, ZSWIM2
